Paper: PMC13772343 (part 1 of 5)
Source: Rummagene, which extracts columns of genes from supplementary tables. Genes are given as human symbols even where the study used another organism, and not in the table's order.

Column: 13059_2026_4247_MOESM2_ESM.xlsx-Table_S4-Table_S4_Candidate_genes_under_recent_positive_selection_in_PA; 13059_2026_4247_MOESM2_ESM.xlsx-Table_S58-Table_S58_Candidate_genes_under_recent_positive_selection_in_PA_that_overlap_with_previous_studies
Genes (165): CKAP5, NPC1L1, ZNF268, SDHAF4, TAFA4, SERTAD1, NALF1, TENM2, MMRN1, CTIF, AFTPH, DDB2, TSPAN12, PRKD1, TNPO1, POFUT3, SESTD1, SHTN1, SIAH2, JPH1, RPL32, FGFBP1, GRID2, IGF1R, CSMD1, JAK1, CUX1, KLHDC10, PHLPP1, PCNT, GRXCR1, ANO3, GML, TMEM43, PCLO, HMG20A, SERTM1, SLC12A1, KANSL2, SPAG9, NAALADL2, ACYP2, BOD1, OLFM3, CALN1, TTC31, CFAP70, FCRL2, GRM1, CAPRIN2, PHACTR1, CADM2, STX17, WWOX, CSNK2A2IP, ZNF343, EPB41, BMAL2, NELL1, DDAH1, SLIT2, GABRB1, EPHA3, PDIA6, IQSEC1, FOXA3, COX19, WDR17, MALRD1, IL17REL, PEAK1, RARA, FNDC7, ZFP64, ITPR2, PDE4D, ZNF248, NR2C2, ADAMTSL3, DNAH6, CARMIL1, PLD3, RASSF5, ANK3, TRDMT1, AGAP1, MARK3, CERKL, SLC30A7, GCNT1, TULP3, APBA2, MMP26, MAGI2, PARP14, PGBD5, PPP1R1C, SDE2, CCDC122, FCRL1, TEX9, ATP2B2, FAM135A, FILIP1, FAT2, COL19A1, GRIK2, COQ8A, METTL9, PHF21B, MARCHF10, SYBU, LRMDA, RFT1, DNAAF9, RHBDL3, NUP98, METTL15, EMID1, SLC14A1, RAF1, MAP1LC3B2, FAM194C, LINGO2, WNT7A, GNE, KASH5, DLG2, LDLRAD4, CD5L, PDE4B, RHBDD3, ADCY5, FGD5, FRMD4A, UVRAG, BEND7, KIAA0319, KIAA0753, NT5DC3, STARD13, ZBTB7C, VWDE, EFCAB5, PLD1, PALM2AKAP2, TNPO2, PTCHD4, BLTP2, DNAAF1, CEP112, GNB1, TMPRSS9, DCTN1, UNC13B, ATPAF2, DNPEP, RBFOX1, SUSD4, EIF2D, RORA, EPHA5, FCHO2, CDC42BPA, PRKN

Column: 13059_2026_4247_MOESM2_ESM.xlsx-Table_S5-Table_S5_Candidate_genes_under_recent_positive_selection_in_PP; 13059_2026_4247_MOESM2_ESM.xlsx-Table_S59-Table_S59_Candidate_genes_under_recent_positive_selection_in_PP_that_overlap_with_previous_studies
Genes (451): MDM2, CRISPLD2, AGBL4, MEIOB, RALYL, TMEM132D, QNG1, DMTN, ANKRD50, MAK, STARD13, NPFFR2, NAV3, DENND4C, AVPR1A, IQCM, SOX5, MYO10, SMYD3, ZBBX, MPP7, DPF3, SCN8A, SREBF2, METAP1, RBFOX1, GALNTL6, ZBP1, PDZRN4, MALRD1, ADAMTS3, PSMD5, ADGRB3, PPM1H, KCNH5, CRYBG1, EYA1, E2F7, PDE8A, SLC2A14, CPNE8, GRK4, SGCZ, MAJIN, COL15A1, TTLL11, RAB3GAP2, PCDH9, RUNX1T1, MPPED2, CNOT4, GARRE1, CDH18, GAL3ST1, IFT54, DPYD, TMTC1, MBNL2, CCDC197, RYR2, CREBL2, BSPH1, ZNF730, ZNF415, PHLDB2, C1orf105, MMEL1, SMG6, PTPRD, TTC27, MBD2, EML5, EVC2, PHC3, KIF26B, SHANK2, PRUNE2, KAT6B, KCNB1, TNKS2, FAM124B, MYOCD, CAP2, CAGE1, PCDH15, EPHB1, EXT1, USH2A, TNIK, GABRG3, MALL, ACSL3, SORCS3, AGPAT5, HTR4, LONP2, STOX2, CNTLN, LRRK1, SMARCAL1, NUDCD2, KANK1, BLTP3B, KCNIP4, RPS5, SYT10, FTO, TEKT5, COL11A1, AADACL4, MUC16, ZNF141, TMEM266, CFAP161, TAFA1, NAT2, ADAMTS16, EXOC2, HNF4G, MORC1, ARSJ, GALNT3, RREB1, DNAH5, GRIN2A, PHACTR4, USP40, SH3PXD2A, DCC, SLC25A31, TIAM2, GHRHR, ZMIZ1, TYW1B, AUTS2, SYT1, PARP11, ZNF30, IQGAP2, GOSR2, TMEM255B, CTNNBL1, PAX5, LMBRD2, SLC24A4, MDH2, ASPA, APBB2, TCERG1L, PARPBP, RGS6, HEATR5A, CDH4, ASPH, NUP205, KCNH7, RFXAP, DBX2, DYNC1H1, FRMD4A, ARV1, SPAG16, DTWD2, KCNC2, CALN1, RGS10, BCL2L13, GRIN2D, FARS2, C10orf88, NECTIN4, GDPGP1, RTN4RL1, DFFB, CPED1, MTMR10, ELMO1, OPCML, MGAM, DSCAML1, FBXO41, TCF7L1, RNASEH1, EDNRA, ADAD1, POLR1D, DAB1, TEX48, GRB14, CHKA, PPP6R2, COL26A1, SUCO, PRKCH, IL17B, STYXL1, SLC12A6, LRBA, CEP128, CCDC88C, PXDNL, BLTP1, CDH7, SYT16, TMEM44, TMEM156, TMEM170A, MAML2, EREG, ITGB8, KIF13A, ATP8B4, INPP4B, LIPK, KCNH1, ARHGEF37, PIWIL1, CROT, WDR89, TMEM132C, TRPC4, SFXN5, AGBL1, ADGRL2, GDPD1, ASB2, GRM7, VAC14, RASSF6, DENND1A, WSCD2, IFI27L1, CTNND2, XKR6, VPS53, SMCHD1, RETREG1, MOGAT1, NDC80, TTC29, PENK, LPL, MRAS, LRMDA, WWC1, SUGCT, LRP5, PIK3CD, STXBP4, OLFM2, ZNF729, FAM135B, CCDC30, BLVRA, ACAP2, TRPM3, USPL1, CDKAL1, CAPN2, SDK1, APOBEC3A_B, PRKG1, IFI27, NRXN3, ADCY2, COPS4, RBFOX3, GLIS3, PLAGL1, FREM3, CNTN5, LRRIQ1, MREG, SLC6A15, PPP2R2B, DTNA, DCLK1, PADI4, XRCC4, HYDIN, RAD51B, CIP2A, XPNPEP3, SLC35F3, TMEM248, COL13A1, DEPDC4, ADGRL3, COL27A1, TMEM272, LRRC7, GALC, GRAMD2B, COL18A1, DHX37, PISD, CCDC7, NCKAP1L, NALCN, ENPP2, EYS, CHRNA6, CFHR5, PTPRT, MAP3K5, PTGIS, DNMBP, AFG2A, SRGAP1, GNB4, NLGN1, SYK, SPON1, ACSM6, SLIT1, SS18L1, GLDN, MEF2C, LSG1, CNTN4, NPAS2, MYO3B, SGCD, DDR2, SHISA6, GRM8, ADGRA3, SELP, C1orf185, TRPV3, SNTG2, ACVR1C, GCNT3, NTM, SNX29, SPATA22, GRAMD1B, ARFGEF2, KIAA0586, PIK3C2G, PDCL3, SFMBT2, FBN2, IGSF9B, IL34, NOL4L, AGTPBP1, SH2B3, RYR3, NOL10, MAP3K7CL, CATSPERG, RIOK1, GPC5, ADGRD1, RIN2, DHTKD1, IDE, SYNJ1, DGKD, KCNQ5, FCGBP, HDAC9, WNT3, BCAS3, FAM174A, IMPG1, LRIG1, DTD1, CACNA1I, ATF7IP2, EHD4, ADCY8, FARP1, ROR1, RBM25, PLPPR5, FRMD3, SLC2A9, KCNAB1, DLGAP1, KCNMB4, PDE10A, MDGA2, PRDM14, SNX31, SLC13A5, RAD51C, GOLGA8A, SH2D4B, ASAP1, ZNF43, SFT2D2, CELSR1, ADAMTS2, YWHAE, PPP6R3, DOCK1, CRACR2A, CFAP46, ILF3, GRB10, RNFT2, TENM2, ADARB2, DOK5, VSTM1, ADAMTS6, DSCAM, CSGALNACT1, PLXNA2, TNR, RCAN2, PER2, FRMD5, ST8SIA4, KCTD8, EVC, MYOM1, VWF, ZDHHC18, DECR2, COL4A2, CFAP206, IL15RA, TMEM268, ZNF397, RIT2, TPH2, ROCK2, PERP, HOMER1, ICA1L, EPHA6, KCNQ1, SVIL, WDFY4, WDR74, ANKS1B, ATP8B2, SPATA7, XXYLT1, ITPR1, F11, CPEB1, C5orf24, CAPN9, CFAP97, MTSS2, DISP2, LPP

Column: 13059_2026_4247_MOESM2_ESM.xlsx-Table_S6-Table_S6_Candidate_genes_under_recent_positive_selection_in_GBB; 13059_2026_4247_MOESM2_ESM.xlsx-Table_S60-Table_S60_Candidate_genes_under_recent_positive_selection_in_GBB_that_overlap_with_previous_studies
Genes (76): LPL, KRTAP13-2, FBXL3, MKRN2, KRTAP22-1, ARHGAP25, PPM1H, PRKCI, CHSY1, MYRIP, RPS27L, VNN1, FSIP1, ASIC2, TMIGD3, VNN2, EYA4, PAK5, RPL14, ZNF620, FRMD4A, ANO3, SPATS2, C8orf34, SC5D, CNTNAP2, ZSCAN5A, SEMA3E, KLF12, TTC28, KRTAP25-1, GNA13, DSCAM, RAF1, STIM1, ZNF160, PRDX6, ZNF737, HIRA, VTI1A, LRMDA, GLIS1, GRIK1, CPA6, TEK, HLCS, KRTAP24-1, KRTAP27-1, EDNRB, TSEN2, HELZ, COBLL1, FHIT, EYS, CPE, PROKR1, PLCB1, PDE1B, ULK4, SPOCK3, LACTB, ACSL5, MYO1D, TLL2, ARK2N, ZNF583, TRIP4, ZBTB16, HTR4, FTCDNL1, TRMT9B, KRTAP23-1, FN1, TULP4, APOL3, SETBP1

Column: 13059_2026_4247_MOESM2_ESM.xlsx-Table_S8-Table_S8_Candidate_genes_under_recent_positive_selection_in_GB; 13059_2026_4247_MOESM2_ESM.xlsx-Table_S62-Table_S62_Candidate_genes_under_recent_positive_selection_in_GB_that_overlap_with_previous_studies
Genes (391): KAZN, DGKB, STMND1, DPP10, ARL8B, BMPER, CRTAP, HIVEP3, MOGAT1, NFIB, MYOF, RBFOX2, TGFBR2, HCRTR2, TAAR2, DHRS3, DNAAF11, KCNIP4, TSEN15, RNF130, MAGI2, SORBS2, OSBP2, ITGA11, NAV3, KYNU, ATIC, TNKS, TOX2, FAT4, TRERF1, SLC51A, ZDHHC19, XBP1, TMPRSS11D, DAB1, HSD3B1, SGCZ, ANK2, COG2, LSM8, CACNA2D1, INSC, NEGR1, CRPPA, MCC, ST6GAL2, STN1, TWIST2, RAF1, CFAP61, FHOD3, TMEM132D, SPATA13, DRC8, GRIK1, WDR86, ARID5B, WWOX, IGSF21, HDAC9, SIPA1L3, LUZP2, COA4, RBFOX1, KCNH7, CHN2, SLC8A1, SNX30, NCAM2, HEPACAM2, ZSCAN5A, ZNF385B, SHISA6, CFAP298-TCP10L, ELMOD1, MACO1, CCDC3, PHACTR2, LRRC4B, THSD4, LPIN1, HS3ST3A1, ATP2B2, FNDC3B, SLC39A11, PIK3R6, IRAG2, ASCC3, DLGAP1, RGS6, TPK1, DPP6, KSR2, NEDD4L, SEMA3E, NCF2, PCSK5, DGLUCY, GFRA1, ASGR2, DOCK1, SLC46A2, SRGAP3, TPO, VGLL4, TSEN2, OR52B4, SLC16A14, OLFML1, RAB27B, CALCRL, NPAS3, STON1-GTF2A1L, BACE2, FSTL5, MFHAS1, FER, NPAS2, IL12RB1, CLIC4, NAV2, HS6ST3, PSD4, ADAMTS2, SLC26A7, TEK, P2RY6, DSCAM, PTPRT, CHL1, LAMP3, ITGB5, CA12, KDM3A, ACTN2, AUTS2, PLEKHG7, FBN2, PCDH15, FCF1, TRDN, SESTD1, UTS2B, SEMA3C, GFI1B, SNX19, MACROD2, SPATA17, PRKCH, FREM3, SORCS3, RNF144A, EYS, GPR176, RASSF9, HTR4, ITIH5, DCBLD1, TCAF2, BSPRY, DAAM2, LRMDA, LCLAT1, AKAP12, BDH2, NLRP10, SAMSN1, TUB, GPM6A, DACH1, KAT6B, KCNN2, PACRGL, OPCML, CYP2J2, EPHB1, COL19A1, PDE4C, MCF2L2, RNF220, SPATA21, DCLK2, CIT, GALNT2, PLIN1, PRKN, LRRTM4, TEAD4, PRIMA1, LTBP2, CCDC141, EXT2, CDK14, TRIM2, COL28A1, LRFN5, MAN1C1, ZDHHC21, NGRN, GUCY1A1, SCIN, GHR, ATP10B, NELL1, ANLN, GUCY1A2, IQSEC1, EDARADD, RAB3A, NAALADL2, C5orf24, GREM2, SLC1A2, RNF217, DNER, DOCK8, BCL11A, CTCFL, XKR5, PPFIBP2, ANO3, PLEKHA7, TPD52L1, OTOP1, DLC1, PROKR1, ZBTB49, ITPR1, PLCXD3, FRMD4A, RBMS3, FMN2, ZNF605, PUM2, ANO2, SYT1, PHACTR1, RYR2, MAGI1, PEX5L, NTM, SEC14L3, MEOX2, GLRA3, SEMA6A, LINGO2, TCERG1L, UGGT2, CTNNA2, RIMBP2, RPIA, CDH18, GNAI1, MARCHF4, PAX9, NTRK3, TPST2, ABHD2, MRPL48, FCHSD2, ATXN1, LMNTD1, NLRP13, TBC1D31, SLCO3A1, FAM149A, SPATA16, PPARG, MIA2, DENND4C, ANKRD62, MKLN1, SYT16, MECOM, PTN, CENPF, KLF12, ERBB4, PIK3C2A, GYS2, SLC25A21, MYO1E, ST6GALNAC3, ALLC, BMP6, RSU1, ANGPT1, TTN, ZNF804B, DZIP1, UCMA, CCDC50, ETS2, CRYBB1, ABL1, TEX19, ADGRD1, RNF152, RAB39A, SACK1A, PKHD1, RAB11FIP2, YTHDC2, FBXL3, EYA4, LMCD1, GALNT17, AADACL4, TULP3, PPP3CA, TTC39B, SLC7A1, PDE6C, EDNRB, ROBO2, COL13A1, SLC35F1, CEP63, FAM184A, IGF1R, PRSS55, DISP1, LRRC4C, MEGF10, UTRN, PPP1R7, RGS7, APBA2, ERC2, LAMA1, PTCH1, ADGRB3, NRXN3, ARID1B, ZMAT4, SERPING1, NLGN1, SASH1, GADL1, WDR31, CDH13, MYO3B, GABRB1, UBR4, FHAD1, ITFG2, SPOCK1, VTI1A, LRCH1, ZNRF3, ADRA1B, KIF13A, LSAMP, IRAK2, ESR1, ZBTB20, CACNA1C, ADGRL3, SYT9, PRICKLE2, CNDP1, DLG2, PPM1H, MTX2, ARHGAP25, CNTN6, DCDC2C, EGFLAM, UNC13C, PLCG2, FAM78B, ECT2L, SOX6, AFF3, EVA1C, HSPA13, SPAG9, C1orf21, AGAP1, KRTAP9-7, CNTNAP2, TSC22D2, PRKG1, SAMD12, RPTOR, ETV6, ABCB11, STX7, MUSK, AP3B1

Column: 13059_2026_4247_MOESM2_ESM.xlsx-Table_S9-Table_S9_Candidate_genes_under_recent_positive_selection_in_GGG; 13059_2026_4247_MOESM2_ESM.xlsx-Table_S63-Table_S63_Candidate_genes_under_recent_positive_selection_in_GGG_that_overlap_with_previous_studies
Genes (319): ORC4, ZNF160, COL6A3, ZCCHC7, ATP7B, GRIN2A, OR6K6, TRPS1, ERCC6, TATDN1, TCF20, ANKFN1, NAT1, BTBD10, ZFP82, SPOCK3, C16orf89, ANKS1B, URB2, CERT1, KRTAP22-1, NID1, CNOT4, EFTUD2, TYW2, DSCAML1, ADGRL3, RBFOX1, F5, COBLL1, PIP4K2C, SYT9, SNX29, ATP8A2, NAV3, S100PBP, TMEM128, BTBD16, ZNF28, NWD2, LAMA3, PTPRR, PTPRM, CCDC178, KIAA0040, FLOT1, FN1, TMTC1, SORCS3, SEMA5A, EPHA4, IKZF1, DNAI3, TOX, PTPA, GDAP2, AGBL4, MYPN, CLEC12A, GRIK4, CYP7B1, ARHGAP35, SCN5A, NRXN1, ST8SIA1, JAG1, GLI3, MIPEP, TMEM120B, SAP18, SORL1, MRPS14, NKAIN3, CSNK1A1, IER3, ZNF483, RC3H1, ADCY2, MDGA2, PPARA, SEC14L5, CPS1, LIPC, TBC1D22A, CNTNAP2, RBKS, TMIGD3, OPCML, SLX4IP, DPP10, ANO3, GPAM, SHISA9, MAPK10, COL14A1, FOXP2, MBD2, PPFIA4, LRRFIP1, MFSD8, TMEM8B, XYLT1, SPATS2, SLC9C2, PDE7B, SUZ12, PRKG1, INTU, ROR1, C7, ABCA12, SCN2A, FGF12, PCDH15, DIP2C, NEK5, TMEFF2, PTK2B, CELF2, TBPL2, EXOC4, PPFIA2, ZFP14, RPGRIP1, DIP2B, RIOX2, SLC14A2, CAMK2D, WWP2, GAS2, SGMS2, CD53, MYBL2, CCNT1, CTNNA2, CSRNP3, ADAMTS17, BCR, SNTG1, PLCB4, LRMDA, SESN3, RING1, FLVCR2, WNT2B, ATP9B, COL25A1, MYRIP, FTCDNL1, JADE1, MAGI2, PGRMC2, PTPRG, DSCAM, NEDD4, NOS1AP, CCDC91, CAMK4, PBX1, PROKR1, CIB4, ACSF2, NTNG1, SLC2A14, EPHA7, ZNF765, PARD3B, CRISPLD2, PPP1R9A, GMDS, ASB7, PLEKHD1, RAP1A, AOX1, NEDD9, TSHZ2, PALM2AKAP2, CUEDC1, LAMTOR5, FHIT, VAT1L, SBF2, C1orf94, TEX29, SH3BGRL2, MAPK4, FMN1, CDHR3, FBXO34, ANKRD45, HIVEP1, NUDT9, ABCC4, DOCK4, ABCA1, ADAMTS16, HTR4, KCNV1, RPS6KC1, INTS6, DOCK7, DKK3, RNF139, NFE2L3, PLA2G4C, ULK4, WWOX, F11R, MOB3B, CIDEA, CD36, MEIS2, MLIP, ARHGEF12, RFTN1, CNTN5, TMTC2, ERC2, WDHD1, PTGIS, PTPRD, MALRD1, DOCK10, GRM7, HIRA, SS18L1, CTIF, EFNA5, PTPRE, CDH13, L3MBTL1, CES5A, HERC1, CCBE1, CSNK1G1, CNOT1, GFOD1, CA10, ELOVL5, SLC38A11, ZNF737, MED27, LARP1B, ADGB, RABGAP1L, TRAPPC2L, AUTS2, GSDME, CHST11, GSAP, MBP, APOL3, TEX22, MBD5, RELL1, ZBTB16, CFDP1, TET1, PDE4D, IL26, GABRR3, CFAP20DC, CADM2, KDELR2, PCDH9, SLC18B1, WDR72, NKAIN2, KCND2, SMIM31, KIRREL3, SCN3A, DOCK9, LPL, CAST, CPE, ASPH, FDFT1, NR3C1, GABRB1, CNTN4, DDX59, CNBD1, SOS2, DPYD, PLCB1, A1CF, CMYA5, CSMD1, ABLIM2, CTTNBP2NL, CDH19, PZP, PXDNL, C8orf34, TUSC3, CTNND2, BUD13, ADAMTS12, PCCA, RBPMS, RIPOR2, DLEU7, C10orf53, FAM186A, HNRNPA1L2, SLC6A5, MAP1B, EPHA3, AFF3, LIMA1, PIK3C2G, FBXL4, ZNF382, RIPK2, FARP1, POLR2B, KRTAP6-3, CACYBP

Column: 13059_2026_4247_MOESM2_ESM.xlsx-Table_S10-Table_S10_Candidate_genes_under_recent_positive_selection_in_PPA; 13059_2026_4247_MOESM2_ESM.xlsx-Table_S64-Table_S64_Candidate_genes_under_recent_positive_selection_in_PPA_that_overlap_with_previous_studies
Genes (1158): AUTS2, USP24, CNOT6, EYS, BFSP1, PIGL, CNGB3, PCSK6, TMPRSS15, CFAP74, XRCC2, RAB27B, BAALC, PROSER2, DLGAP1, HLA-DQA2, MICU2, TMEM163, ANKS1B, NAALADL2, MAP2K6, ADD2, SLC35F3, STARD13, PLS1, RETREG3, NIPA2, GRAMD2B, RERE, GPR37, ZFYVE28, DYNC2H1, ZFC3H1, TRIM45, FAM117A, ATXN1, LDLRAD4, PARPBP, MTNR1B, KCNIP4, SACS, BRF1, COX20, PCDH15, HECTD1, FEZ1, BNC2, ASIC2, EBF3, ADGRG5, B3GAT1, THSD7A, OR52K1, SFXN1, KSR2, PAEP, TMEM268, PTPRO, LRRC31, SFMBT2, GALNT13, ZNF385B, AMZ1, HSPA1L, ELMO1, GNA14, TRAPPC9, SKAP1, CACNA2D3, COL5A2, LMO7, PTPRG, PDE4D, CLYBL, SLC19A3, TENT2, STRN, DYNC1I1, OSBPL5, MAGI2, RALYL, CDON, CALN1, ADGRA3, ODAD2, KIAA0825, HSPA4L, PRPF8, CHST10, CTNND2, ANTXR2, MND1, TSHZ2, GALNT11, C2orf92, NEURL1B, TCERG1L, KCNMB3, DCDC2, LPCAT4, CMBL, TUSC3, LPP, WFS1, HS3ST2, FNTA, TCAF1, ZSCAN32, BMPR1A, ZMYM6, FMN1, SLC24A3, HERC2, ABLIM1, MIPEP, GLIPR1, PDE7B, MS4A18, MYO1A, SNX29, CCND2, PRKCA, THOP1, ZNF385C, MEGF11, DPYD, LANCL2, GET4, ITGBL1, CEP83, CNIH3, IL18R1, CAMTA1, CPED1, TMPRSS11A, GLG1, TTLL2, NKAIN2, RNF220, CACNA1D, HDAC4, TBC1D12, UMAD1, BRIP1, SNX31, SLC25A24, LRP2, UTRN, TADA1, ALDH18A1, NLRP13, ZNF454, STK33, AGAP1, EPHA3, GOLGA6L22, ZSWIM9, CSMD2, PAG1, COL4A1, TEAD4, FANK1, KCNIP1, LMBR1, NAV2, TRPC4, RYR2, BTBD16, VPS8, COTL1, STON2, DBT, ZNF804A, CLSTN2, MYO3A, PLEKHA5, CCDC62, BTBD9, ZNF407, USP22, KYNU, BCAS3, FERMT1, CMIP, KCNQ3, CCDC81, LIMCH1, HHLA2, RAP1GDS1, PARVB, TBC1D22A, YAP1, GALNTL5, RSU1, IL7, EIF2AK2, ZNF804B, CSRNP3, RHBDL2, C10orf90, SAMD12, SH3BP2, INSC, IFI44, SV2B, SCARA3, GABRG1, PROZ, PARM1, RAB21, SEZ6L, KHDRBS2, HLCS, REV3L, TMEM178B, IL33, AASS, ALG6, COL11A1, DIP2C, MAP3K9, SMOC2, CACNB2, BCAS1, CDH13, PIGX, DRC9, ROR1, ANKRD31, ARL13B, ATP8B1, INPP5B, GNG11, SAMD5, TAFA1, USH1C, CPNE4, SEMA4F, DSCAM, HOOK3, SUSD1, FBXL17, ATP13A3, GPR158, SBF2, TNN, NR5A1, EFNB2, SPTSSA, EPB41L2, ZNF536, DIPK1C, DDI2, GALNT9, GPC6, CD33, TSN, SPOCK3, GLT6D1, CNTN4, VLDLR, ARHGAP40, SLC6A4, SPON1, MYBPC1, ITGAE, IL21R, GABBR2, CR1, ERICH1, TM9SF2, COL23A1, LMX1A, ATG4C, ETFA, SOX5, CACNA2D1, PTPRE, PYGO1, ARHGEF10, AKR1B10, KCNH8, DNAJB13, HCN1, KMO, MANSC1, NTNG2, TRIQK, TMEM232, CDK14, AP1M1, TMEM266, RALGAPA2, VAV1, TBCK, PHACTR1, TACC2, SCIN, SLCO1B3, ZNF780B, EDIL3, IRAK2, GSN, DENND1A, PCCA, MAPK9, TAF8, GAS7, GPR39, CAPN13, ZNF699, NEDD9, CNBD1, FAM193A, RELN, ZNF554, SDAD1, SPAG16, LUZP2, PCP4, ITPK1, MACROD2, CDHR3, CPT1A, DISP1, CIT, MED23, INTS12, EPB42, LEPR, FAM168B, KHNYN, CACNG6, ZCCHC7, EXD3, SMARCAD1, ZNF738, SYNJ1, OR5V1, ARL8B, DNAAF5, SPOCK1, NSMCE2, ENTREP2, CUL3, EFCAB13, FSIP1, ERC2, CROCC2, CALD1, P2RX3, CYP19A1, ZDHHC21, EMB, PROS1, SNTG2, EPHA6, COLEC12, ACTR3B, PITPNC1, BRD3, GAREM1, JAZF1, ERG, CAMK1D, RNF20, UBR3, ARHGEF38, CACNA1B, NSUN3, SLC22A1, ARHGAP42, PDE11A, HNF4A, PRKG1, A1CF, SH3BP5L, DLGAP2, UGT3A2, DCC, KCNH1, POLN, CPLX2, SEMA5A, TGFB2, PLAGL1, TUBGCP4, PPP2R2B, ABCA13, KARS1, MFHAS1, PTCH1, NRROS, LRIG3, IGSF10, EPHB2, APBA2, ZNF778, FYTTD1, PRR16, SAFB, AK8, SHANK3, PIEZO2, ZNF679, HIBCH, MYO10, GFI1B, NCOA2, ZFP2, ABCA5, ANKRD35, CLDN14, RCSD1, FKBP5, KLRD1, RNF213, ARHGAP44, TMCC3, CLGN, SREK1IP1, GDI2, TMPRSS2, CAMKMT, POLR3C, PGAP1, CNOT4, BTN3A3, CLPTM1, DPF3, PCED1B, GLIS1, KIAA0753, BCL2L14, LRATD1, PARD3, SRCIN1, BCL9, STAT3, ADAM12, JPH3, GLB1L2, ZNF879, REEP1, KANK1, TRANK1, LYPD6B, FARS2, KCNJ6, PHOSPHO2-KLHL23, NIBAN2, HPCAL1, ADAMTSL2, MYO1E, QKI, CAPZB, MROH8, TMEM132C, SEC14L1, NF1, CA10, MAB21L4, HSPA1B, DCDC1, LRRC4C, TEX36, RPGRIP1, KLHL36, PLG, NTM, DBF4B, PLEKHH2, OPCML, LSAMP, SCUBE2, RANBP10, PDSS2, FAM185A, MTA3, TMEM114, CEP85L, SDK1, KIF13B, ILF3, ATRNL1, ACOX2, CNTN5, RUNDC3B, CR2, SVOPL, ANO3, PTPN14, PLD5, SWAP70, SRRM4, SGPP2, CDH4, TAF4, FBXW11, HEXD, LHFPL3, ACAP2, NCAM2, NGEF, KCNA6, ZNF766, ACTN1, C11orf65, CCDC127, PLPP2, AMBP, ABCA8, TTC21B, PDZD2, ZFAND4, SPIRE2, COL5A3, RTKN2, PLCG2, RGS7, ALKAL1, TAFA4, MIER2, ATP9A, LTBP1, LPAR1, MKX, ENTHD1, SUGCT, GRM7, TRIM2, C19orf38, ZNF7, AKT3, VSTM4, ORC3, PALLD, FRMPD2, SPIDR, IGF2BP2, XIRP2, TNR, MTUS2, GYS2, WWOX, TMEM108, EFCAB6, PADI3, THAP1, COL28A1, TP73, OTOA, CFAP45, EIF4G3, RBMS3, TMEM132D, PARVA, PRPF18, USP2, THSD4, KCNG4, AGR2, SULT1C3, SLC1A4, FARP2, ADGRG1, BCL6B, ROBO1, JHY, CCDC124, ZC3H12C, GAL, DOCK1, IL1R1, LRIG1, GLT1D1, SF3A1, CPQ, STK32B, CFHR2, SYT13, ITGA11, GMDS, B4GALT6, FGF1, TENM3, CCBE1, SGCZ, TEC, PDZD7, KCND2, JAK1, PIWIL3, PPFIBP2, PHF20, LCP1, CNTNAP5, TTC28, PCNX2, SLC1A2, CCSER1, TENM2, KAZN, TMEM233, MRPL21, KIAA0319, CCDC3, ACOT12, RALA, IQCM, TMEM92, CFAP54, SPMIP3, SPAG17, FAM13A, KIAA1671, MATN2, TLK1, ARHGAP32, ESRP1, SOX6, DOCK9, CD58, CORIN, FOXN3, RASGRF1, RPS6KC1, AKAP9, PASK, OSTF1, SERBP1, PREX2, ZFAT, CFTR, NRG1, FBN2, PTPRK, SPMAP2L, USP43, ITPR2, ALK, COMMD10, CDK6, SLC44A4, VPS13C, SAFB2, MCTP2, LRRIQ1, GRID2, DENND3, FMNL2, RNF115, PHKB, INSR, TOM1L2, SHISAL2B, ZNF677, RYR3, PDGFD, THAP4, RASL10B, CWF19L2, ANKS6, RTTN, GNPTAB, IQCN, SH2B1, ZBTB20, MAST2, CARD11, F13A1, MRPS25, RPS6KA2, CA12, ATXN10, SNTB1, GDA, RALGAPA1, MAPK10, VWC2L, PPM1E, CEMIP, PDZRN3, COL25A1, RNASE2, SERPINF2, CNTN3, FHIT, BRINP1, SLC9A5, ADGRL3, SPATA16, CNTNAP2, PLCB1, ZC3HAV1, EXOC2, CHL1, IGSF21, DGLUCY, P3H2, SCN3B, ZMAT3, OPA1, SCG3, NCALD, FYN, TRIM9, MYOZ3, ANLN, TTC39C, CSMD1, FAM78B, GPATCH4, NELL1, XKR4, GAS2L2, NFASC, LGALS8, DCLRE1C, SLC2A13, C1orf94, AFF3, CADM2, SPATS2, IFFO2, LRRN1, HGSNAT, NFIB, PCLO, CPAMD8, CHRM3, CFAP161, SGMS1, CCDC88C, DCT, ARHGEF3, COL3A1, TBC1D16, SH3RF3, FREM3, KCNQ1, PTBP3, BMPR1B, AKAP6, GABRB1, RCAN2, MRRF, UBXN7, MCC, ABCA10, DNAAF10, SC5D, FAR2, IL22RA2, SLIT3, TTC29, ARHGAP26, SYT16, C14orf132, SLC5A12, NRXN1, ATP6V0A4, HS3ST4, MLH1, USP47, PLRG1, IL17REL, STPG2, CDH12, PFKFB3, PPARG, HDGFL2, ARL17B, OCIAD2, SYT17, PELP1, HDAC5, MCTP1, ZGPAT, PARD3B, KLK4, PTDSS1, NISCH, SGSM1, NECTIN2, IL36B, GLI3, NR6A1, TLE6, ZNF664-RFLNA, CYP4F2, CEACAM7, TMED3, ASRGL1, ISL2, OR8G5, ATP8A2, PPM1H, PRKAG2, MYO16, TNKS, DDX1, KIAA0232, TMEM52B, ST3GAL1, RXFP2, OCA2, MMP24-AS1-EDEM2, POU6F2, GSTCD, NELL2, MGAT4C, APBB1IP, TAP2, MAPDA, DUSP26, MTMR9, RUBCN, CTXND1, CARMIL1, ZBTB16, PRKN, IL17RA, SETBP1, DNAJC16, ANKRD46, MLKL, DOK5, SNX3, PTP4A1, TMCO4, ARHGEF10L, PLD1, AGBL1, MOV10L1, TBCE, ADGRB3, SHPK, RAMP2, PTPRM, IDE, RPTOR, MICU1, NUP37, PHF3, EXOC6B, CFAP144, ZNF841, HIVEP3, LRP1B, DST, PINX1, DAB1, DYRK2, FBXL7, XPO4, VAV3, CFAP20DC, CDCA7L, NCKAP5, DPP10, BCAS4, MTHFD1L, IGF2BP3, WHR1, SYCE1, CNTNAP4, POPDC1, MAPKBP1, SUN5, INPP5D, AK5, FUT8, CABCOCO1, SUCLG2, MIPOL1, PTK2, NLGN1, SORBS2, GPR157, LMF1, DLG2, RNF180, OR5C1, SPTLC3, SFSWAP, IL40, PRMT8, ISG20, GABRP, TBX19, TGM5, DNER, CBL, AICDA, DNAJC25-GNG10, CDCA2, HOXB9, DDX31, PPARA, ZNF155, OR2A2, PXDNL, CRYL1, ADARB2, AGO2, ZC2HC1A, PLXND1, ABHD2, CTNS, ATP2C2, SLC6A18, SORCS1, INCA1, DNAJC25, LINGO1, RNF144A, BCR, RARB, C16orf95, CRACD, SLC25A26, ZNF429, KCTD16, PLGRKT, ANO6, TSPAN18, PDE6A, GRIN2A, IFT57, MARCHF6, DUSP29, FOXP1, MREG, KATNIP, NIPAL2, CCNDBP1, PPARGC1A, TXNDC2, MAGI1, TMEM236, TIAM1, GMPS, NINJ1, GRIP1, RNF175, SLC39A11, SPTLC2, SHROOM3, NRP1, SMYD4, FDX1, PARP8, ARHGAP31, MLPH, ZHX2, OBSCN, CEP70, MKI67, ADAMTS2, SUGT1, ANGPT4, ADAM19, BASP1, ZBTB46, BEND6, THSD7B, GALNT18, MMP26, TCIM, CTNNA2, NDST3, OR1D2, ESR1, LSM4, RBBP8, GNL2, PDE4C, IFTAP, FRMD4A, AKR1E2, PRTG, PRKCB, ZFPM2, CATSPERD, NRXN3, AOX1, AP2B1, ST8SIA6, POLR3E, DPP6, LAMP3, CDC42EP4, ICA1, UPP2, FAM53A, SORCS2, GPC5, LYPLA1, XKR6, VPS4A, IGF1R, PKP2, PTPRD, GYPC, CLECL1, SLCO3A1, ESRRG, TLCD2, EPHB1, NEMF, BDH1, PBX1, FGGY, GSG1L, PSD3, RHOBTB3, BPGM, ERAP2, FTO, MYO3B, BCL7A, PHACTR3, GRM6, PATJ, TOX, MED30, SOSTDC1, CFAP221, LRRK2, KIF6, ACOXL, OTOGL, COMMD5, MPPED1, DNAH9, NEBL, KCNK13, APH1B, CACNG2, KIF16B, ARIH1, IFT70A, ARID5B, CCDC102B, B3GALT1, MAML2, MTA1, TRIM66, AP2A2, DRC11, POMK, RBFOX1, LYZL1, RGS6, COL19A1, USH2A, MOB1A, ERMP1, NEB, SLFN14, PSTPIP1, TLK2, HECW1, MTMR10, RORA, PPP1R12A, GARIN5A, NLRP11, RIN2, PPP6R2, RIPK1, DOK6, PDCD5, ITGA8, MDGA2, ERBB4, EPHA4, TSPEAR, NUP133, MMRN1, NLRP9, COL18A1, DCHS2, BOLA3, MCCC1, FGF14, TXK, CTR9, NALF1, ENDOV, NLRP3, FBXO45, GALNT17, TMEM26, ENPP2, CTBP1, NID1, GRM5, HFM1, JAKMIP1, PAH, ANKRD33B, FGF12, PLK4, LOXHD1, NRG3, FARP1, MINAR1, IRF2, C1orf198, PRKAR1A, ALG9, FLT1, TMEM255B, PNO1, SVIL, VCAN, NACC2, RFTN1, MYB, SMARCA5, EML1, MOB3C, GRIK1, KIAA1217, CCDC141, FCRL2, CR1L, PRKCZ, LRRTM4, SPMIP2, PTPRN2, MRPS11, FAM135B, COL24A1, KIRREL3, ZBTB21, MCM10, GTPBP10, ERC1, TSNARE1, ZNF562, HEPHL1, PHLPP1, ZNF174, DOCK4, ZNF25, MSRB3, STRAP, IL31RA, HMCN2, GOLIM4, KDM4C, PRKCQ, EXOC4, ARHGEF28, GRIN1

Column: 13059_2026_4247_MOESM2_ESM.xlsx-Table_S11-Table_S11_Candidate_genes_under_recent_positive_selection_in_PTE; 13059_2026_4247_MOESM2_ESM.xlsx-Table_S65-Table_S65_Candidate_genes_under_recent_positive_selection_in_PTE_that_overlap_with_previous_studies
Genes (399): BTLA, NKD1, COG3, FBXL19, OTOF, GMDS, ZNF516, HPGDS, NYAP2, ELP3, DENND6B, RNF182, TRAPPC10, KLHL1, RAB3GAP2, GLIS1, PRKG1, ADGRF5, NRP2, ASIC1, DDX10, PCCB, DCAF4, TENM4, CTBP2, PAMR1, XKR4, PTCH2, ENPP6, PTP4A3, PCDH10, NOX4, UMAD1, ATAD5, IFT43, ARHGEF28, KRTCAP2, SMARCD1, ASIC3, RTN4IP1, RNF111, IQSEC1, VPS53, WWOX, KANK2, DNER, LRRC4C, TAOK3, RYR2, KIAA0232, AKAP13, EFR3B, ZNF169, LRRTM4, OSBPL3, ZFYVE1, WDR62, FHIP1B, GAPVD1, SPATS2, SNRNP40, CCBE1, TIAL1, AFG2A, LDB2, SYNJ1, CA10, ATM, TRPC4, KDM4C, INPP4B, ROCK2, SNX7, FOXP1, SUPT6H, WDR18, PAN3, CCDC88C, GRIA4, IQCK, MIPEP, ZNF862, MLLT3, ZMAT4, CCNY, ADGRL3, DCUN1D3, PIK3C2G, COG5, MGAM2, CAPZB, TBX1, NR6A1, GRID2, DNAH11, MAML2, PTPN5, IARS2, SUZ12, MRPS10, RITA1, POU1F1, GARIN1B, BCAS3, ARHGAP44, TYW1, CEP290, FAM178B, RNF121, CYP4F12, MCM3, TCF7L2, NTM, CPNE8, KLHL42, GABRR1, KHDRBS3, ACCS, AXDND1, TUBA1C, RFX8, PSME4, SEMA4A, KMT2A, SEZ6L, NNT, NOS3, CYP19A1, UBE2V2, RFX3, WDR64, GRIN3B, DDX60L, ARHGAP26, AKT3, PTPRD, LOXHD1, SYNE2, SORBS3, SLC9C2, C18orf32, RAB14, CSMD3, CRACDL, DCLK3, SLIT3, BTBD9, DTNB, CNGA3, JMY, TRIM67, CDH23, ACSL5, PROSER2, MAML3, PALLD, ATP13A4, C5orf58, LRRK1, VGLL3, RGMB, FBXL13, USP48, TSPO2, SLC4A2, GRHL2, LETM1, ESR1, HELZ, BTBD19, PDE1A, POLR1A, ABCB8, LEPR, HOOK3, TMEM8B, CHD5, ERICH6B, SCG3, MCM10, BCAT1, SDAD1, PDZD2, ECHDC3, TBX15, DENND2B, USP49, CFAP299, CSE1L, C19orf18, LPP, TAF1A, ITGA9, ADAP1, KCNH8, PGPEP1L, DDI2, CFAP54, CTIF, UCMA, ATP1A1, CACNA2D1, EPHA5, MRNIP, TSHZ2, FIG4, IGF1R, C2CD3, ITGBL1, SGF29, RTKN2, GAB2, CNTNAP2, KCNQ3, ARID1B, CPAMD8, ARMH1, CAMTA1, SH2B3, TNFRSF10B, NTN1, SLC9B2, TMEM181, ELP4, BPNT1, ST8SIA5, PIGK, RABL6, SH3RF3, STARD9, RNF6, MFSD2B, KCNMA1, TULP4, CAMK1D, ATG9B, WDR70, ANKLE2, SNX8, CCDC146, SULT1C3, NFAT5, TRPM3, KHDC1, MROH8, AGO2, ADAMTS17, THBS3, CA8, TMC2, PRKAR2B, FGF14, BNC2, CCDC138, AP4E1, HHIPL1, ZSCAN1, ANKRD42, ESRRG, RPH3AL, KIAA1549L, GRIP1, CD226, KIF5C, FGF12, SHE, SQSTM1, RPL23A, PITPNB, SHROOM3, SRPK2, CYP3A43, CHMP2B, LCP2, GPR39, DMXL2, SPMIP4, CPPED1, GLIS3, KLF16, LONP1, CALD1, CDYL, SLC9B1, SHTN1, PYGO1, NOM1, EYA4, CBLIF, THSD7B, ZNF800, UNC5CL, PARVA, FTO, DTNA, TBC1D5, FHIT, AUTS2, DNAI2, KIF5A, FBXO7, ST6GALNAC5, MS4A4E, CDKAL1, GFRA1, MROH5, PLXNA4, PI4KA, DCLK1, PSMA1, FMNL2, ASXL3, SDR9C7, ARID3A, CPSF2, NAV3, SPECC1, BCAR3, PRKAR1B, ADAMTS12, ODF4, SRC, GALNT17, PHF19, ACIN1, COL23A1, THSD7A, NEDD4L, RSU1, MPPED1, GP2, DPP10, SDK1, PMS2, SCD5, NAA11, FRMD4B, GANC, DAB1, PTPRS, MTMR2, SLC44A5, ASH1L, PRKN, FARS2, WDR31, LHPP, FAM20B, USPL1, NRXN3, VAT1L, AKT2, COL24A1, CACNA2D4, CCDC117, BRF1, SMYD3, BTNL9, MYO1D, SDHA, MAPKAP1, ADARB2, KALRN, JHY, TBC1D30, KCND2, ANXA2, GSDMC, ACYP2, SWT1, TMEM243, DSCAM, TTC7B, CCND3, GGT5, CTNNA2, RIMS2, FAM78B, SLC9A9, YWHAZ, KCNQ5, ARHGAP12, SLFN5, GRM3, TPM4, NTN4, CACNA2D3, ANKMY1, CUBN, PRKCE, IGSF10, HACE1, OPCML, CLASP2, TUNAR, LEKR1, WSB1, PSMD14, DYNLT2
